Paper: PMC9195098
Gene lists read by software from the paper's tables and supplementary files (Rummagene). Names were converted to human gene symbols, whatever the organism studied; row order is not kept.

Column: Table_1.DOCX-2-Gene
Caption: study were synthesized by Sangon Biotech Co., Ltd. (Shanghai, China) and are listed in **Supplementary Tables 1, 2**  Click here for additional data file
Genes (8): HACD2 FBXO8 GAPDH APOA1 CD36 SREBF1 FASN TM9SF3
